Gene lists read by software from the paper's tables and supplementary files (Rummagene). Names were converted to human gene symbols, whatever the organism studied; row order is not kept.

Genes (1842): ADORA2B ZDHHC12 MSH6 PELI3 NUP155 TAF15 HSPA1B ZNF787 NR2F6 NPEPPS NFKBID RAB5C HMOX2 DLG4 CHML ANKRD13C SULT1A3 CTPS1 HNRNPC PARL TBPL1 ATP2A2 SELENOI BOK LARP4 HYI SSX2IP PFKL RC3H1 DOT1L RPL18 SYNM PIP5K1A ZNF316 FKBP2 MGA RPS29 MED24 STRN4 RFFL SZT2 YWHAE SNX6 GPI LOC128125816 ARID4B RNF217 POGZ KMT2D RCOR3 NAPEPLD DNM2 TAMM41 JRK BAZ1B RPS10 EZR PLK1 NUAK1 CDCA3 G2E3 SREBF1 ATAD3A E4F1 ANXA11 DHDDS CDCA4 TAF1A KIFC1 TSEN15 WIPF2 C8orf82 UCHL5 KIAA0753 BRI3 PAF1 IARS1 GORASP2 KCMF1 DYRK1B TRIM25 IP6K1 CCDC97 AP2A2 HSPA9 NIN AFDN TMEM201 PAIP1 NHSL1 ATP13A3 SLC4A7 CCDC47 SH3BP4 ZNF587 CALR PDLIM7 PLCD3 ACTR2 UBR4 ZNG1F NOTCH2 USP48 GTF2B KPNA6 EIF3C DNA2 RBM34 KCTD20 UBAP2 AGAP3 CPSF7 EME2 MTA1 SOCS3 TMEM44 TRNP1 EML4 FAAP100 CYCS CTC1 PRKAG2 MAZ LDHA MRPL3 MYADM FUBP1 SFMBT2 GARRE1 CTDSP1 UPP1 DBNL APBB3 AURKAIP1 MARCHF7 SUGP2 BOP1 UQCRC1 ZBTB26 MLST8 NT5C3A YY1AP1 C19orf33 EP400 ITPRID2 NUCKS1 ALG6 SMG5 NCEH1 SH3GLB2 DLST CD81 NRDC VSIG10 TTC3 ENDOD1 KMT2B RNF10 LMNB2 GPSM2 ZNF444 JMJD4 RAF1 PTK2 EGLN2 WASL CHD8 TCEA1 C19orf25 EIF4B EIF2B3 PSAP TXLNA OGA BUD23 GEN1 IQSEC1 GOPC RAB4B MLPH USP1 FLII SLC38A10 SLC25A10 RPL23 ZNF682 MAP3K14 TRAF4 NUP160 MRPL27 URI1 FOXK1 MAP7D1 AACS PPP1CC EPHA2 MCRS1 IL18BP UHRF1 ONECUT3 BLM PPFIBP1 ANTKMT CHD2 ATG16L1 TM7SF2 HNRNPK INTS1 ATP5F1B PRKRIP1 ANXA6 BRF1 ACTR1A TRA2A MCM3 GOT1 TMEM278 WNT9A CNTF AEN PPP1R9B SF3A2 DSCC1 CAVIN1 OTUD7B PRKCA PUS1 ZNF451 RPL10A ERBB2 CENPO TTYH3 UBE2H AMD1 NUP85 LTB4R PPAN MFN2 ERC1 EXOSC1 PUM1 TXN TRIM5 NXN PTGES2 JPT2 ELFN1 MED6 GALNT11 DMWD PKN1 MYO1C HPS1 KMT5B ZFAND6 ABCC10 DVL1 AGPAT1 GSK3B TMEM123 KCNK6 TNS3 NOL9 RAB11A SRCAP CSNK1A1 ZNF783 PICALM ARHGEF2 PFDN2 TMEM234 TONSL ZZEF1 RPF2 C17orf107 TUBA1B MRPS11 DRG2 SOX4 SPTLC1 VPS51 TIMM17A PLBD2 SKA2 SORD PALS1 EEIG1 DAP3 DHPS IPPK EIF5 CASTOR2 NDST2 IGF2BP2 C11orf68 THRAP3 RALA CTSD RER1 HEG1 TECPR2 CCDC12 SACK1G RIF1 CORO1C FAM107B EIF3F SNX9 KHNYN PON2 PNPLA2 COPA SRSF11 POC1B PHC2 PKP2 NDUFB6 MSL2 SGSH CDK2AP1 PRR12 ZFAND3 MED17 CAMK2G TBL2 STEAP3 SRA1 AKAP8L SETD3 SP4 TRAPPC3 PRKAA1 PCYT1A PPP5C KIAA1586 AKAP12 VGLL4 C8orf76 TICRR FANCI EPN2 EIF3I SLC35F2 TRPV2 TMEM79 DHX16 RPS9 IL6ST ACTB POLR2J CD63 NEMF TBCA NFIX SNRPA DDX55 ACER3 RPS19 AIP AMOTL2 MMS19 POLR2E GPBP1L1 PRMT1 CDK12 PGAM5 BRF2 RNF216 CYB5B NAPA YIF1A ZMIZ2 TRAF7 ORAI3 PELP1 RPL31 UBASH3B ARHGAP27 MOSMO SCAF11 ADIPOR2 NUP88 MCRIP2 NMT2 APC2 EIF2AK1 CLIC1 GATAD2A RPL22 SGCE MAPKAPK5 MED10 ERRFI1 STAG1 PRDX1 ABL2 DUSP22 RNF207 LMTK3 TBCB AGO2 INTS3 GGA3 TBC1D17 TNFAIP1 GPRIN1 RAB1B EEF1G ST7 HNRNPA3 CACUL1 OGFOD2 ZNF282 LONP1 TNRC6A ADGRB2 TIAL1 HMGN2 MSANTD2 DDX19A CTNS SGO2 PANK3 ZNF524 MTF1 IVD WDR43 ZNG1A ABI2 PCYT2 STT3A DEDD POLH FOXP4 PFDN1 TMEM63A VMP1 AVL9 CHD3 MAP2K4 UCP2 UFC1 NEK7 CDT1 AGPS EFHD2 STAT5B MTNAP1 TMUB1 SH3GLB1 ATP5MG PNISR DAP ZNF687 SENP3 CLK4 TPCN2 QTGAL TRIM52 KMT5A SDF4 NUDT5 CRK KLHL23 ENC1 POM121 UBN2 RHOG PTMA TKT SESN2 NCAPH WSB2 REP15 PKN2 FOXK2 SLC35E2B CBLL1 SEPTIN9 PPP1R14A GTF3C6 SARM1 UBXN6 SRM MOB2 RING1 TMED4 B2M AHNAK2 ASB1 DEAF1 TUBB PRPSAP2 CAPN2 NRBP1 SERPINE1 HSP90AA1 ZNF586 SLC16A3 VPS28 PLCH2 IFNAR2 DNAJA3 ARHGAP11A CALM1 FAM120B TOP3A DDX11 BIRC5 NUDT19 NHP2 RPL36 ATP5MC2 MOCS1 ELL PTMS SOCS5 PDLIM1 CUL1 PHC3 HSD17B14 REPIN1 KIF22 DNAJC2 SULT1A4 RELT ZNF292 WDR26 COX20 PIAS3 ZNF331 NFE2L3 PGS1 REXO1 RAD51D HDAC2 CDK5RAP2 DGAT1 PTPRJ ATXN2 EHBP1L1 PHLDB1 DNM1L CYBC1 ACTRT3 PPP1R12B ELL2 MIDN RAD54L NCOR2 USP42 HOXA3 FRMD6 SEC16A XYLT2 NBL1 ANXA4 UBN1 FADS2 TLK2 CHLSN CCM2 DMTF1 CDC42SE1 BRSK2 RNF19B STARD3NL ECHDC1 RPL22L1 SART3 KRI1 ETS1 DCBLD2 PPP2CA CDC37 RAD23A ZNF865 HDAC1 CBARP SACK1H CRTC1 TULP4 UBE3C U2AF2 MAP4 PRMT3 KTN1 EHD2 EZH2 MYO9B H3-3A ATG4D MRPL21 GDF11 WHAMM BEND3 CDC27 HP1BP3 CERT1 RRM2 PMF1 GMFB UBE2Z ELMO3 SRSF9 TCIRG1 CAB39 INTS11 DCAF5 ADGRL1 TEAD4 BZW1 NPAS2 EIF3A IP6K2 MAPK6 POGK PXMP2 POLD2 RPL32 ZNF512 VKORC1L1 LOC122539214 CYRIB HIPK3 RAP1A MRPS16 KPNA1 PHLDA1 NT5C3B ZNF624 CCNYL1 FRMD4A NEURL4 SMURF1 PPME1 PNKP SIK3 NUTF2 ANKRD13D LSM12 CCNF ASCC1 TRIP4 CHKA ZFP36 KLHL20 KDM1A CMIP CCDC9 TPM3 NDUFS7 MEAF6 SART1 FBF1 TMEM276 GAMT CACNG8 DPP9 GPC1 ARPC1B TMEM80 SARS1 SSR2 EIF5A KIF24 STMN1 GCN1 TMED5 ACAA1 IPO9 ITGB5 MRTO4 RLF CD68 PAQR6 GTF2IRD1 ZMYM1 DHRS11 RPLP2 CNN2 HAUS6 RBM42 TTC31 ATP5MF RC3H2 CLCF1 SLX9 RCE1 MINK1 NAP1L4 HEATR3 CERS2 SLC25A22 TTPA LPCAT3 ZNF569 ALDH4A1 TMEM132A CCNK MTMR11 PLEKHF1 GABARAP SETX TMEM86B TXNRD1 CDK4 PGAP2 KIAA0319L RPS18 USP36 ZNF12 PDE10A SMIM13 WASF1 QKI FNBP4 MRPL30 RPS6KB2 PWWP3A SPATS2L CCNL1 RPL13A CBX3 ZNF566 FEM1B JMJD1C TDP1 GIGYF1 HNRNPF LDLR UBR3 ERLIN1 POLE NFKBIB MAST2 CANT1 PGPEP1 MST1R CCDC88C ZFYVE1 KIF5B CTTNBP2NL LEMD3 VEZF1 IRF1 SH2D5 ABCA7 SON PSMB5 SKIC2 CD44 RAN TPP1 KDM5B FAM133B COX19 DARS2 MPI AHDC1 CAPZA1 RABGGTB ASAP2 PPIH TTC17 ZNF628 SAP30BP FIBCD1 MPND PPIG EED DNAJC11 AP1M1 NCAPD3 CTTN LUC7L2 KIRREL1 MIER2 SOAT1 SPPL3 SELENOK CEP43 UBC SAR1A CPSF4 MTRFR LENG8 CHD4 SF1 CAMKK2 EEF1D WIZ PHF12 NOP2 TMPO MKLN1 OGFOD3 TRIM66 PRDM10 TEDC1 UIMC1 GPRC5A TM9SF3 SIRAL1 IPO7 CFL1 AIMP2 TBC1D9B L3HYPDH TNFRSF12A RPS12 MAPK8IP3 UCK2 UBE2I ADM RPL38 ADM5 RPL18A SGF29 PTGES3 CHRNA10 SIGMAR1 CCNT1 TMEM41B IQGAP1 PSMC5 HNRNPH1 ZNF384 MAFK ZFAND5 TPGS1 SPINT2 GK5 ZSWIM9 BRSK1 DCAKD ACTN4 PGM1 RPL27A ZNF75A ARHGAP12 ACTR10 GCLM ZNF529 MGAT5B FSTL3 MRPS21 ZBTB4 GBA2 MCL1 LYPLA1 RELA EPB41L2 RACGAP1 MTHFD1 ELOVL2 TJAP1 H3-3B TRIP11 CAPZB DNMBP VDAC1 PTDSS2 COX10 IRGQ NRG2 KNL1 CSRNP2 PPFIA1 R3HDM2 BPGM PABPC1 SGTA PPP1R12A STX5 MIEF2 SEC14L1 ABCF2 IGFBPL1 MLLT6 ATG5 ARAP1 NAA50 MOV10 DPF1 ABCC1 ZDHHC3 STARD3 ZNF740 CNOT3 MLH3 MARCKSL1 BTBD7 SIPA1L2 VASP NUDCD3 ATN1 PRKCZ PYCR1 CCT6A OPA3 MYEOV PKP4 CAP1 MARK4 RPA1 EGFR USP3 MED31 RNF169 ZBTB17 CRAMP1 CLIP1 RUVBL2 UBP1 GCC2 TSLIG2 METAP1D LRRC37A ANKRD28 PSMA1 CHD5 WIPI1 LDLRAP1 ZNF814 PAFAH1B1 TOPORS RSRC2 C1orf159 IER3 RERE ULK1 LFNG AFAP1L2 ANKLE2 SLC8B1 FBXW9 RSF1 SLC3A2 SOX13 SETD2 MYBBP1A EIF2S1 SLC12A7 TEAD1 PRRC2A CNNM3 PPP6R3 PAWR RHBDF2 TBC1D5 NUFIP2 CDC42EP2 REV3L CALM3 FBXO42 HAGHL WDR89 C11orf58 ATAD1 SP1 PDXK C11orf91 LAMTOR4 ARIH1 NIPSNAP2 MORF4L1 CISD3 ARNT BMP6 ASPSCR1 VCP POC1A SEPTIN7 MAP3K11 MRI1 RPS15 BMERB1 CACNA1H LRFN1 ATP5MJ PTP4A2 YIF1B GRB2 PAQR4 DERL1 HNRNPA2B1 RPS14 ARHGAP19 TYW3 KDELR2 DRAP1 SMARCE1 EVI5L INF2 MEN1 RHBDL1 CAMSAP2 SAMD4B GFM2 TBC1D16 AP5Z1 NAMPT PSMC1 CDC20 HDGFL2 ARMC7 FBL TRIM27 NUP98 TPM1 AURKB CD55 TAGLN2 DDX56 CFD ARHGEF11 INTS7 ARFGAP2 PAFAH1B2 AFF4 DEK SLC25A29 C1orf198 NUDT14 MED25 DCAF1 HAS3 UBE2N TMX2 KRT8 RHEB YJU2B ARRDC3 RAP1B RPL35 EIF4H TMED10 TPD52 KCNIP3 FAR1 DRD4 PEMT XPO5 SARNP COL18A1 PLEKHH2 DDAH1 INPPL1 ZNF587B WTIP CNBP TANC2 TCF25 GATD1 CHAF1A HES7 SLC38A1 CEP170 EHD1 AGPAT3 NT5C ERO1A PC MLXIP SMYD4 DNAJB12 S100A10 PDPK1 NABP1 KIF1C UBE2G1 PLCB3 SPOCK2 NDUFA3 PSMC4 ZNRF1 ST3GAL3 TRIM46 TUBGCP2 CMTR1 BAIAP2L1 PCBP2 EHBP1 FAM20B NFYC LIG3 SGSM2 FARSA CPNE8 D2HGDH URB2 DIABLO LRRC59 TMEM161B SP2 ARFGEF1 UBR7 MEPCE CCT2 TAX1BP3 WDR62 AMDHD2 INCENP YWHAG SEC23A CC2D1B NUMA1 MAT2A BMPR2 FLOT1 ITPR3 OGDH SPRY4 UPF1 SNAP47 ALDOA PROSER3 NAT14 CNOT9 TNFRSF1A NDUFB8 TARBP1 RSBN1 RPL12 ATPSCKMT NUDT3 MX2 ARHGEF39 CALCOCO2 CEP85 PIAS1 DBP GTF2I PNN AGRN CAV1 FUS PDIA4 PHYKPL NAT10 HYLS1 ZNF431 AZIN1 VPS4A EEA1 EEF2 TIMM50 CUZD1 TMEM120A WNK1 ILF3 GOSR2 CLTB DDX5 ACAP2 SHQ1 USP16 DESI2 AMN1 RCC2 CREBZF RNF141 TRAM1 AGAP1 FAM222B LSM14A MRPL12 PAK1IP1 FADS1 ST6GALNAC4 CLCN2 GPATCH1 BANF1 HNRNPR NAA60 TNPO3 AGO1 KLC2 HMG20A CLMN RHNO1 KPNB1 LRRC47 PPP1R37 CSNK2B KDM2A CDCA8 CENPA GJC2 PEX14 AP3D1 BRD4 PPP6R1 MPG RNF182 LASP1 NSRP1 ATF6B EIF1 NAXE AXL PLEC FAM20C RAD21 UQCR11 RAB35 HARS1 SUPT16H RPL28 ZNF84 SQOR GCLC RBSN RNF40 NFIC E2F3 TRA2B MRPS10 SLC25A19 CHTOP PACSIN3 CDK6 ARCN1 BATF3 TMEM245 SLC39A13 EMSY CAPN1 ZNF761 UBA2 GSE1 RGL2 KDM4A ADAR SAFB2 FSCN1 PRDM2 ARHGAP39 PSMC3 FBXO46 SCAF1 KIF23 LAMB1 TMEM267 KLHL21 ZNF736 TIMELESS FAM3C GALNT2 PXN ABR ZNF875 ZNF653 HOXB5 SPRYD3 EIF3K ZNF398 FAM168A BROX LUC7L3 DPP3 CRIM1 CD59 NAP1L1 SRSF4 DAGLB XPOT FRMD8 YY1 RPRD2 YBX1 IREB2 SNRPD2 RIC8A ZNF800 ERI3 MLX MB21D2 DYNC1H1 XRCC5 DCAF7 GNA11 MZF1 POLM PCSK7 ZNF672 HOXB6 UBE4B IFNGR2 LRRC41 FRS2 MYO18A BEGAIN DBF4 TMEM238 PANK1 SNAPC1 FIBP JUP BSG ETS2 ZNF92 RBM48 OSBPL5 NARS2 MAP2K2 MARS1 ATF7 STX1A RHPN2 PAK1 RAB6A ACTG1 ZNF251 ZNF276 ARHGAP5 RNF31 CACNA2D1 PLEKHG2 SRPK1 RNPEPL1 RPL6 HNRNPUL1 RSPRY1 ZUP1 LTB4R2 PHF23 UTRN POLR3A PAGR1 CLPTM1L KMT5C USP22 RANBP2 ARL6IP6 BRD3 MTHFD2 SHC1 CLSTN1 RAB10 PDHB MGAT1 XRCC2 ESYT2 DBN1 SLC29A1 NUCB1 BBS1 PPP6C NSMCE4A IFNAR1 TAF1D ZNF780B R3HDM1 SEC61G GXYLT1 LOXL2 RPL13 RPL26 ATXN2L NOP53 CTDSPL2 SLC43A2 LETMD1 PARK7 MRPS18B PERP CEP131 CSF1 TMSB10 HSPA8 PMS2 PSKH1 STK32C KPNA2 SPSB1 TOP6BL CLK2 ECPAS ATP13A1 AJUBA YTHDF2 SNX8 GNB1 DRAM1 ACOX1 LMTK2 MYO10 MICA CHTF18 DERL2 LDHB TMEM120B BRPF3 SEMA4B CHPF2 PTCD3 TAOK3 ANO7 PHF3 SIRT3 TOP1MT RECQL5 DDI2 SEPTIN2 GOLIM4 KRAS ETNK1 SENP6 VTA1 PRP4K ANKFY1 USP47 MED29 TMEM39B KBTBD2 BSDC1 ZBTB12 RUBCN CEP350 SMARCC1 SRSF1 SF3B3 TOMM40 TNFAIP2 MICALL2 ABCF1 WASHC3 BCLAF1 PSMD12 LPGAT1 SNRPN ANAPC7 RBAK MYH10 GANAB ZBTB7B PMM2 NBR1 SHB LMAN2 BAZ2A UQCC2 CILK1 METRN UBE2M SH2B3 RTF1 GMEB1 SCNM1 CAD SRSF10 NUP133 LGR4 PTPN3 VPS52 NACA HNRNPA1 TYSND1 CDC34 MGRN1 UBE2O CAPRIN1 CARS1 NACC2 P3H4 JPT1 ZBED5 DDOST UQCRC2 AGPAT2 SIPA1 ITGAV LRP8 PPP1CB PSMB7 TMBIM6 STC2 ARHGAP29 NUS1 PRPSAP1 BFAR FNIP1 WEE1 GON4L SCMH1 GMNN PRDM4 SCP2 IDE ARL8A PRMT2IP MYOF MICB RAC1 XXYLT1 PMS1 DDX6 ATG4B EPHB4 FBXW11 PVR ARHGEF18 TOMM20 RRAS2 HDAC7 CPNE7 NUDC PPP2R1B DDX39B METTL1 PCBP4 AHCTF1 CCND1 CGAS ARHGEF17 RDH13 MAP3K3 TRAPPC10 RAB3GAP1 CHMP6 INTS2 VPS53 UTP18 KLF6 DDB2 TK1 RPL7 WASF2 PPP2R5A SPNS2 YARS1 PSMB2 NELFE NHSL3 NCOA2 AAMDC FLYWCH2 DICER1 NT5DC2 PI4KB TRMT61A FAM53B PPP1R12C POM121C BET1L SPG7 HECTD1 TPR ZNF146 BRD2 MRPS18A EIF4G2 CPTP TAOK1 RPL37A MFSD12 IGFBP4 MTCH2 PRKAB1 WTAP DVL2 RPTOR PHRF1 UBE2S FYRD1 PFAS AXIN2 ZNF649 TUBGCP4 AHNAK ETF1 ACSL3 KMT2A DAPK3 AP2B1 NUP107 MYO1B COPS7B LTBP3 MCM7 CRCP LIMA1 ARF6 KLHL12 PRPF3 HACD3 BDNF NASP TNK2 ZNF329 CDC50A GNL2 PIAS4 SCYL2 GATC PCGF6 RNPEP GLCCI1 CCP110 PSMD11 RHOC LRRC56 ZNF17 PLK3 DYNLT2B CRACR2B OS9 BAK1 FKBP5 CSK RAB3D BSCL2 SUZ12 WAPL PCNX3 POT1 SNX11 ZFR ERMARD EIF4A1 ZNF317 MBD4 ARHGAP23 PNRC2 SLC25A3 SYDE1 NDUFA11 PSMC6 NUP205 FBXW8 CCT7 HNRNPU SWAP70 GOLGA3 STAT3 MED22 ZNF446 ILF2 RPN1 NCLN SYNGAP1 USP4 GJC1 TRIP10 AHCYL1 AGFG2 CLPB ZNF121 UBTF RRP1 C1QTNF12 ACBD3 RBM4 HGS MMP17 RAB11FIP3 MPHOSPH9 MIER1 PWP2 KHDC4 PTBP1 FBXL19 HNRNPUL2 PFN2 STRN3 PLEKHJ1 NLGN2 KPNA4 HSP90AB1 ITGA5 KIF14 ATP6V0A2 SRSF3 ZNF324 HPCAL1 EIF3J PIM1 VCPIP1 ATP1B1 WDR18 TNPO2 SHARPIN SUPT5H RPS3 EIF3E AKAP13 CTNND1 SLC35F6 PSMD1 ZNF786 BCL2L11 SHTN1 MED9 RIN3 WIPI2 PRSS23 NUDT4 VPS26B RALGAPA1 HIF1A PCNT TEDC2 SOCS4 ANLN CSNK1G2 NBPF11 SRP9 ARMC6 ZNF48 NCAPD2 PLEKHB2 RHOA LRP5 DCTN2 IBTK SPACA6 MDM4 OAS3 PACS2 SLC37A3 GLTP CHUK TOMM70 TFRC AGO4 CD2AP FAM135A CACNG7 SPC24 NR6A1 POLA2 OXTR VPS37C KIAA1549 GRK2 HERC4 MUS81 DLG1 SLC16A5 ANP32E TP53 MAP2K7 BAG6 MAPKBP1 CTDNEP1 KIF2C SERBP1 CPD SEC63 TRIM21 BRD9 ENO1 TMED1 TERT NOC2L ITPRIP ODF2L CCNT2 SLC46A1 SPTBN1 ZNF195 CBL GIPR EXOSC3 PIK3R3 ATAD3B WDR82 MAPK1IP1L MORC3 SLC5A3 GIPC1 ITGA3 TMEM181 RPS16 EEF1A1 PEX16 PPP4R3A FASN CRTC2 MYBL1 ZC3H4 DDX39A CEP164 UNK FCHSD1 MACF1 ZBTB5 DIS3L2 TIMM22 NT5C2 NDUFA13 NME1 EEF2K CEPT1 CDCP1 DPF2 TBK1 TBCE OTUB2 TRIR KREMEN2 GFER ABLIM1 DDX41 C2CD3 TGFB1 SMARCC2 NBN RPLP1 DHX9 BAP1 PPIA DEDD2 B9D1 HECTD4 TOP2A MGAT4B SENP1 POLR3C QRICH1 MED13L GEMIN7 HOXB3 PRDX3 ICMT LPCAT1 TOPBP1 FZR1 CALU ZNF107 ILK HIP1R ARHGAP35 TEAD2 CNP ZBTB44 WWTR1 VEGFB TTC4 TCF12
Column: 44318_2026_928_MOESM3_ESM.xlsx-Sheet10-Unnamed_2

Genes (660): BSG YKT6 DDI2 ARPC1B BAZ1B PROSER3 RDH13 CTPS1 UBE2S INPPL1 AGAP3 TMEM167B CACNG8 SIRAL1 RBAK POU2F1 KHDC4 PPP4R3A POM121 RBM4 BTBD7 SUPT16H SNX5 ELAVL1 WASF2 ODF2L MKLN1 C11orf58 INCENP ANGEL1 SYMPK RCC1L SOCS4 NAPA LDHA ASPM HNRNPUL1 MRPL37 NUDCD3 TTI1 CDYL DYNC1H1 ZNF783 WTAP EIF4H ARID3A DLST CD46 MOK TPR RNF31 AGO2 CTNND1 CAPZB RSBN1 TIGAR IL18BP TAB2 IMPDH1 TPI1 SHMT2 XPOT IPO9 RC3H1 SRSF5 KDM2A PHC2 POLR2E TMEM183A COL18A1 NRDC ADNP DBNL CLIC4 NUS1 TAX1BP1 ZMYM4 POGZ ERI3 ABCF2 RAC1 NSD3 PUF60 HMGN2 SPACA6 COX19 AHCTF1 CPTP ABCC10 UBE2H GET4 LOXL2 SOAT1 PRKAG2 PRDX1 ZDHHC18 DESI2 CHPF2 MRTO4 RNF10 PPP6R3 LOC128125822 RBBP4 POLR2J NAPRT ZNF335 CDCA8 SOX13 YARS1 DDX47 PRRC2C MAP2K2 FANCE ZNF217 C1orf226 ZNF292 PAK4 PTP4A2 LDLR CRCP CENPF CNTF ARID4B PACS2 CRLF1 ZNF92 EZH2 MTCL2 LRP8 USP47 SOD1 RFC5 YWHAG BOP1 EIF4B RPS3 CAP1 AP2A2 PCBP2 UBR4 RASSF8 AVL9 BUD23 ZNF398 PTBP1 TADA1 SCP2 WNK1 PNKP ST3GAL3 MKRN1 SNRPA PSMG1 ZNF146 CSDE1 CAPN2 ILF2 GATAD2A EIF3I STAU1 RHEB RRP1B CFD GCLM RGS4 TMED5 ZNF440 ZNF687 ARHGAP39 ARHGEF17 RABGGTB SESN2 SLC37A3 FBXW8 ZNF16 RPF2 UQCRFS1 TRA2A RTN3 POLD1 PANX1 RPS29 UAP1 STT3A AMD1 MSH5 WDR26 LOC122539214 IFNGR2 DICER1 THRAP3 RRBP1 HMGA1 AHDC1 PODXL TOMM20 PCNT BRD2 GATC PEDS1 TCEA1 KDM5B SLC29A1 SNRPB TMX2 WDR18 RPL36 AP2A1 MAP3K10 IPO7 UBE2V1 NUMB RPL13A SRGAP2 NIN AACS INF2 ADARB1 YJEFN3 CCNB1IP1 WTIP PTDSS2 PLCB3 CABLES2 PSMA7 SLC25A33 TIPE1 CDC42BPA RAP1A NOP9 GNA11 KPNA6 KCNN4 MTHFD1 NCLN DNAJC2 ZNF282 PHLDB1 CD81 NECAB3 EIF3E QSER1 HNRNPA2B1 DPF2 RPS5 DVL1 HIF1A SLC19A1 CTTNBP2NL MARCKSL1 SLC25A32 TOMM34 NAMPT ARHGEF11 TNS3 HNRNPC STIP1 CRTC1 ARFRP1 FRS2 ADCK2 GMNN SRSF3 FOXN3 SAMD4B VKORC1L1 TRIM28 STRN4 RBM12 SEMA3A DHX9 RBM33 PPAN KLHL42 FAM20C PLEC HSP90B1 SLC39A13 FKBP4 MAGOH HDGF TXLNA RPS12 ZDHHC14 PTOV1 NAV1 PGGHG BYSL TMEM259 UCK2 PGAM5 TSPAN4 AGO3 DHDDS CALD1 POFUT2 PPP1R37 HDAC1 PRR12 CCDC9 FUBP1 NOC2L PHF3 ARPC1A SLC35H1 CD151 KMT2A TCF3 MICA STRAP TYK2 AP3D1 ARHGEF18 KIRREL1 USP5 BTBD2 RELT BCL10 H2AZ2 RPRD2 INTS11 BEGAIN WIZ ZFAND3 FARSA SACK1H EEF1A2 KRI1 LUC7L2 SRRM1 ZFP36L1 DRD4 PABPC1 USF2 PILRB CEPT1 BCL2L1 SWAP70 LRRC41 DNAJB6 WDR4 SMIM13 YWHAZ UHRF1 NEK7 PRKRIP1 ESYT2 ANKRD13D ACOT7 PDHX SDCCAG8 STRN3 RABGEF1 MAPK1IP1L DGAT1 NCOA6 PLBD2 TRMT61A KDELR2 RPS19 TMEM181 GPBP1L1 TOMM40 ABCD3 MIER2 CEP170 RAD54L UFC1 SART1 G2E3 GTF2I CBLL1 CYCS CERS2 EIF5 RER1 RLF PAXBP1 RPL10A UQCR11 AGPAT3 ADGRE5 MIER1 STK38L KIFC1 KBTBD2 GCDH PRCC HP1BP3 USE1 NUDT4 PSMD13 CCM2 PAPOLA ZNF587B PPFIA1 ACTB ZNF551 PRP4K ABCB10 SAE1 MACF1 YBX1 ZNF473 PAFAH1B2 NR1H2 ATAD3B KCNJ14 VCPIP1 ZNF786 BCAR3 TMEM248 EGLN2 GRAMD1B TEAD1 TMEM86B PPIA TMEM63A S100A10 PWP2 AP1M1 LIMK1 DDX56 ERCC2 CHAF1A VASP RCC2 PTPRF SRSF11 KRABD3 UBE3C SRM TRIM33 GPI DHX34 CCND1 CCT2 RRP1 PANO1 NFIC C12orf57 ANP32E FRMD8 DCAF6 KHNYN EEF1D TMEM120B SON FOXP4 RUVBL2 ENO1 PSMD8 ABHD12 PNP ZNF283 NAPB AMH ZNF317 H3-3A ATP2A2 TNPO2 ADAR SFPQ DAP3 ZNF496 VPS51 KMT2B PDIA4 UBQLN4 RCN1 AIDA AGFG2 MICALL2 ARHGEF2 CHLSN PFKL ZNF787 DDX11 ATG13 LSM14A NT5C3A RAB8A TNFRSF10B SF3A2 RSBN1L USP48 BRWD1 IGF2BP3 SLX9 CCDC97 GPRC5A PPP6R1 TRIP11 NDUFA13 AKAP8L RPS6KA4 TMPO RPS28 SUMO3 MAP7D1 TRIP6 ETNK1 RALA ARID1A PKP3 BRF1 U2AF1 PUM1 MAPKAPK5 CD9 SMG5 E2F1 TPM3 SNX8 DMWD SPPL2B AKT2 SLC29A4 CAPRIN1 ZNRD2 TICAM1 YY1 ERH GYS1 PVR UBE4B LTB4R2 DYRK1B TXNRD1 RPL18 CENATAC TNPO3 UBOX5 RBM25 RPL22 UBA2 CAMSAP2 WDR77 GIGYF1 RBM14 SGTA POLR1C CCNK REXO1 CALU PPP2R5E ATN1 PRMT1 SRSF4 BIN3 QKI TPCN2 TMEM201 TNFRSF10D CDCA4 LARP4 WARS1 CPSF6 CYRIB CACTIN HNRNPU PIAS3 IVNS1ABP YY1AP1 FOXRED1 ZBTB17 PARPBP CNOT4 ZNF337 MYO9B CAPZA1 DAGLB MCL1 ITFG2 FAM89B SNAP47 FOXJ3 DHCR24 AZIN1 NCAPD2 ELL FZR1 RPL8 TALDO1 RGS5 SARS1 USP24 BRD4 STMN3 ZNF395 ZNF121 RRM1 TTC3 BACE2 ANLN KCTD20 LURAP1 POLH KTN1 NOP53 FAM133B PIAS4 PNN ZFP30 TPM4 ACTN4 ILF3 PRMT3 CPNE1 NSL1 KLHL21 POLM RPL18A RCOR3 TUBB PSMA5 UBE2M DMBX1 STX1A ZMIZ2 PI4KB LENG8 RNF207 EMP1 ZNF672 FOXK1 EEF2 ARHGAP5 SUGP2 HSD11B1L HSP90AB1 RNPC3 TBPL1 INTS7 SPC24 RPL27A OTUD7B ZNF587 ZNF316 SERBP1 PRRC2A REPIN1 PON2 MARK4 CCT6A ZMYND8 DNM2 DCAF8 LENG1 RHNO1 SLC2A1 WASL DNM1L RAD51AP1 NUCKS1 BRSK2 POM121C CHTOP TEAD2 ERC1
Column: 44318_2026_928_MOESM3_ESM.xlsx-Sheet10-Unnamed_6

Paper: PMC13774452
